Paper: PMC6978394
Gene lists read by software from the paper's tables and supplementary files (Rummagene). Names were converted to human gene symbols, whatever the organism studied; row order is not kept.

Column: 41419_2020_2231_MOESM1_ESM.doc-0-Gene
Caption: wells. The target specific primer sequences for the RT-PCR are presented in Supplementary Table **1**  Supplemental Material
Genes (8): PCNA, CCND1, IL6, IFI27, GAPDH, TPT1, HGF, CCNA2
